Paper: PMC3597666
Gene lists read by software from the paper's tables and supplementary files (Rummagene). Names were converted to human gene symbols, whatever the organism studied; row order is not kept.

Column: supp_gks1471_nar-02831-n-2012-File010.xls-TargetScan-Unnamed_1
Caption: Supplementary Data
Genes (338): SRGAP1, SPRED1, LOXL4, CD276, WWTR1, AMOTL2, MAP3K12, TTYH3, ARSJ, SH3BP5L, CEP120, DKK3, SPRYD3, RAB15, POLDIP2, CRISPLD1, SYT14, PCYT2, SLC30A6, RBSN, COL4A2, ZHX2, NCOA1, TM4SF18, PRKD3, ACAA2, SPRY1, CENPO, ACSL1, CAMK2N1, BRWD1, FBXL19, MARK2, RAB11A, PIGS, NXPE3, MATR3, PHTF2, VAT1L, ASXL1, RNASEH2C, ATL3, PRKAA2, NEDD4L, ARHGDIB, KCTD3, AFAP1, CRTC3, CCNC, CMTM3, ABHD5, RNF157, SPOCK1, ARHGAP29, LSM14A, NABP1, PLP1, LANCL1, KCNQ5, RASSF1, ZSCAN22, MFHAS1, KIAA1549L, TTYH2, PRRX1, ACTR1A, ATP9A, EDA2R, VAPB, SERPINA5, CHST15, HIP1, BDNF, SDC1, FREM2, SEC63, NFIB, HDAC1, DUSP22, EYA3, KLHDC3, FLII, TRIP13, DCTN5, PLSCR3, ATP6V1A, SPTAN1, TRIM37, ABAT, OLFML2A, TMEM183A, ZMYM3, FLI1, SNX1, POU2F1, FYCO1, TANC1, DELE1, HMGN3, BCL2L1, EDNRB, GNG2, PDGFRB, MBNL2, DHCR24, IDI1, DUSP1, SGMS2, MTRF1, PLEKHM2, TMEM94, MMP8, UBA1, PBX1, CACYBP, TBCD, TSPAN14, CYTH1, MMP2, TMEM108, SYS1, UBASH3B, SPARC, DST, ANKH, CUL3, ADARB1, HMGCR, MKI67, PPIL1, ZFAND5, ZXDB, CPSF2, CLPB, FBXO17, SRI, FOXP1, CTSF, SLC35D4, ATP10B, SNX27, KCNN3, MXD1, MCFD2, HINFP, ACLY, YPEL2, TM9SF4, NSD3, MYH9, TET3, ETV1, ZDHHC3, NIPSNAP3B, GDAP2, MIEF1, DHTKD1, NUFIP2, ABL2, FGFR1, HAPLN1, ADAM19, RAPGEF5, PLAGL2, NFYA, SYNPO, SCAMP1, POMT2, SH3BP4, NRF1, SPAG1, SDHA, TACC1, SLC30A1, ROBO4, SLC24A2, YOD1, UBN2, MANBAL, RND3, DNM3, ZC3H6, ADAMTS6, SLC35D2, SVIL, SNAP29, IL27RA, ST3GAL2, HEG1, DIAPH1, TMEM109, ATP8B2, ANTXR2, RTKN2, LYRM1, GAS7, NXF1, MFGE8, ATXN1, AFTPH, ZDHHC18, TRHDE, NDRG3, SEMA7A, CAPN7, SLC12A6, VPS37A, C9orf72, EGLN1, LCOR, PCGF3, ST6GALNAC3, CCNJ, CFL2, GSTA4, SLC2A12, KIAA0319L, FUT1, SCRN1, IPO9, COL5A2, RNF150, RALGPS2, ADAM22, MAPRE2, EPHA3, VTI1A, ZNF512, AJUBA, HSPG2, BTBD3, EHD1, OXSR1, FAM234B, FREM1, AP1S1, AMOT, TXN2, SNRNP200, COG5, PDZD2, LACC1, CINP, SLC25A36, PRKAB2, TIAM1, SERP1, TNPO1, RPS6KA2, ANKRD29, IL13RA1, TRIM9, ARF5, UBTD1, LSAMP, FGF2, GPRC5B, PDK4, RGMB, RLIM, HCN1, WAPL, RAB1B, TXNRD1, HBS1L, NAV3, FSTL1, PRKCE, DICER1, MEIS2, ATP8A1, VPS26B, ARRB1, SLC25A13, TRIB2, ZNF317, TFAP2B, RAB22A, BMPR2, NCKAP1, SIDT2, AGBL5, CDV3, MTF1, ERGIC1, RHBDD1, SHROOM3, WASL, CHM, PHF19, ITGAV, ELL, QSER1, SEC23A, ST8SIA4, DAAM2, CARMIL1, PPP2R3A, CALM3, ACER3, NEDD4, PTGFRN, PREPL, UNK, PPIL6, APP, ACAP2, FOXM1, AAK1, VASH1, SPIRE2, GABRG2, DNAJB9, NEDD9, LMO4, CCDC93, LRRC59, PLBD2, USF3, HDAC9, SEPTIN3, RASAL2, SFMBT1, RPS6KA1, DCAF6, CCND2, TGIF2, PGAP1, ITGA10, SULF1, ID3, ARID5B, MMP16, FNBP1L, SLC26A2, PPP3CA, GAN, PPM1A

Column: supp_gks1471_nar-02831-n-2012-File010.xls-TarBase-Unnamed_1
Caption: Supplementary Data
Genes (17): RASSF1, ADAMTS9, MMP16, TIAM1, COL4A1, FYCO1, DICER1, YOD1, BTBD10, SPARC, RXRB, ANKRD29, TSC22D3, VLDLR, S100B, CD276, COL4A2
